Paper: PMC13584131
Gene lists read by software from the paper's tables and supplementary files (Rummagene). Names were converted to human gene symbols, whatever the organism studied; row order is not kept.

Column: v1.xml-Table_1-Gene
Genes (10): LPAR2, LPAR3, LPAR5, MYLK, LPAR4, LPAR6, OCLN, TJP1, LPAR1, GAPDH
